Paper: PMC10266085
Gene lists read by software from the paper's tables and supplementary files (Rummagene). Names were converted to human gene symbols, whatever the organism studied; row order is not kept.

Column: ijbsv19p2860s1.pdf-2-Target_protein
Caption: Supplementary figures and tables  Click here for additional data file
Genes (10): AKT1, PIK3R1, SRC, MAPK14, PTPN11, EGFR, ESR1, HSP90AA1, MAPK1, GRB2
